Paper: PMC8832988
Gene lists read by software from the paper's tables and supplementary files (Rummagene). Names were converted to human gene symbols, whatever the organism studied; row order is not kept.

Column: pnas.2111256119.sd03.xlsx-Sheet_1-motif
Genes (49): EGR1 SOX4 SOX10 NKX3-2 ZBTB33 SIX2 FOXD2 IRF2 DMRT3 FOXP3 RARA RUNX3 FOXD1 MNX1 FOXI1 GATA2 EVX1 E2F2 HSF4 GATA3 NFKB1 USF2 TFDP1 HOXC10 NR2C2 POU2F2 FOXG1 MEF2B RAX GATA5 FOXP1 GATA6 USF1 FOXO6 SOX8 HSF2 FOXL1 GBX2 HOXC12 SRY ISL2 TBX19 MITF GLIS1 IRF8 HINFP MIXL1 CEBPA FOXO4

Column: pnas.2111256119.sd03.xlsx-Sheet_1-hsapiens_gene_id
Genes (199): PCOLCE2 GPATCH11 ELMO3 ENTPD4 TENM3 HADHA POP4 ZNF24 PELI2 SNX18 CCNB1IP1 CACUL1 AASDH COX10 PYGL MYC BACE2 FSTL1 VEGFC IBTK IGF2R HUWE1 TAF4B CDK20 THOC5 ATP8B1 TXNRD3 FBXW11 MYOF TRAPPC9 KLF5 C5orf52 AP3M2 WSB2 SCAMP5 KIF27 CPT2 PDPR PTPN9 TRIM8 RAD51D CFAP53 PPP2R5C GPR156 UCHL1 TNFAIP1 ARHGEF11 SPATA18 TMEM248 TELO2 PAPOLG ANKRD16 VPS9D1 MMUT GALNT16 RNF20 C15orf62 SLC35B4 GCHFR USP5 TPM1 HAUS6 EGFR TMEM94 CCDC57 ARHGAP31 DCLRE1A PLXNA1 CD109 FBXO10 HPS1 DCUN1D4 TTC28 ANGEL1 GARS1 MON1B SIKE1 EVL PROSER2 SPPL3 DHDH PSMG3 ACTR5 CDC42EP4 ENC1 ARL3 RHBDD1 FTSJ3 PRDM4 ATP1A1 KDM3B SPINT2 JUN LRP6 FOXRED2 USF3 PARD3 MLLT11 BLTP2 GFRA3 CFAP126 TLN2 DNAAF8 SRSF12 FKBP5 MRPS10 GLIS2 CWF19L2 SASH1 RGS9 BCL2L13 OXA1L LZTS1 PLCB2 ZNF862 SYT9 VPS26C NTPCR MDFI ALPK3 BMP1 ZZEF1 RASEF PCYOX1L HTR2B SUPT6H SNCAIP CAMK1D CUL5 TTC23 NPC1 NCSTN BROX ATG13 KCNK1 STOX2 SLC39A13 ATXN7L3 MDH1B KDM5A WWC1 JAK1 ADCY7 ALAS1 PPM1E NPRL2 IP6K1 RNF6 MAP7D1 KLHL15 DDR2 LUM HACD3 HYKK SUPT5H DEF8 MYO9A KRABD3 HTRA1 TMEM8B DDHD1 LRRC73 MTMR3 MANSC1 MSTO1 GTF3C5 TIMP1 SLC18A2 ABCD1 DNAJA4 IMPG2 FICD MMAA OARD1 TRMT9B JADE2 PKD1 PPL GPANK1 GMFB UACA SETDB1 PTP4A3 MFSD2A ERMP1 NRDC SLC38A7 ZC3H7A FOXO1 FITM2 GMDS MAP3K21 LAMB2 LRRC47 SLC12A9 RCBTB2 STARD3 PPP6C RIPK1

Column: pnas.2111256119.sd03.xlsx-Sheet_1-hgnc_symbol
Genes (200): KCNK1 CAMK1D BACE2 FBXO10 MDFI SCAMP5 PYGL OARD1 HYKK TTC28 SPINT2 NTPCR CACUL1 USP5 CDK20 ACTR5 DDHD1 HACD3 GPANK1 FBXW11 MAP3K21 C15orf62 AASDH DDR2 PROSER2 DCLRE1A UCHL1 RHBDD1 MSTO1 ANKRD16 RNF20 TAF4B HOMEZ DEF8 TRAPPC9 LRP6 RAD51D FICD CFAP53 ZC3H7A PKD1 ERMP1 FKBP5 PSMG3 MANSC1 JAK1 CFAP126 VPS9D1 TTC23 KRABD3 CWF19L2 ATP1A1 SUPT6H JUN NCSTN MYO9A EVL TIMP1 ARHGAP31 TRIM8 USF3 MDH1B SIKE1 NPC1 IP6K1 GLIS2 MFSD2A FSTL1 CDC42EP4 MYOF PTPN9 ANGEL1 CCDC57 STARD3 FOXO1 NPRL2 ENTPD4 GCHFR CUL5 ARL3 ZNF24 VPS26C KDM3B PELI2 ZZEF1 UACA FTSJ3 LRRC73 PLCB2 DNAAF8 EGFR FITM2 MMUT SLC39A13 JADE2 LZTS1 TMEM8B WSB2 TRMT9B KLHL15 LUM PLXNA1 RASEF THOC5 GPATCH11 HPS1 TENM3 RGS9 ALPK3 KIF27 TMEM248 BLTP2 CCNB1IP1 AP3M2 OXA1L HTR2B BMP1 TLN2 ABCD1 RIPK1 PCYOX1L HTRA1 MAP7D1 PARD3 STOX2 ATP8B1 BCL2L13 VEGFC SLC38A7 DCUN1D4 ATXN7L3 PRDM4 SNCAIP PPP2R5C HADHA GPR156 CD109 SLC12A9 GMDS ALAS1 COX10 DNAJA4 GALNT16 PPP6C FOXRED2 MLLT11 GARS1 KDM5A POP4 ATG13 SLC18A2 SPATA18 ELMO3 GTF3C5 DHDH RCBTB2 MTMR3 SRSF12 SLC35B4 PCOLCE2 HUWE1 PPL TXNRD3 C5orf52 SETDB1 ENC1 PPM1E TMEM94 MON1B BROX MYC KLF5 GMFB PDPR LRRC47 TELO2 IMPG2 SPPL3 NRDC GFRA3 TPM1 PAPOLG HAUS6 IBTK IGF2R TNFAIP1 RNF6 ZNF862 LAMB2 PTP4A3 SASH1 ADCY7 ARHGEF11 SUPT5H WWC1 SNX18 CPT2 MRPS10 SYT9 MMAA

Column: pnas.2111256119.sd02.xlsx-Sheet_1-TFBS
Genes (404): ETV6 SCRT1 PAX7 ISL2 HSF4 BHLHE23 MYBL2 MEIS1 RUNX2 MTF1 BHLHE41 HEY1 KLF4 PRDM1 TBX21 KLF14 EGR2 FOSL1 PBX2 MSX1 HOXA2 GBX1 IRF1 FOXL1 CLOCK SOX21 HLTF FOS TBX5 HSF1 RUNX3 NR2F1 SOX10 VSX1 HOXB2 IRF4 GCM1 CTCF MAX EVX2 TFEC TFAP2A ELK4 TP73 REL ATF4 EHF STAT3 TGIF1 VDR TEAD2 DUXA POU3F1 SP8 OLIG1 ESR1 HES5 RHOXF1 EOMES FOXH1 SREBF1 FOXI1 PLAG1 ALX3 XBP1 SPIC TFAP4 NKX6-1 BACH2 NR3C2 CEBPG TCF3 NFATC2 GLI2 NFAT5 INSM1 POU3F2 NEUROD2 ZNF282 PKNOX1 ETV3 POU6F1 TFE3 DMRT3 JUND BATF3 MEOX1 PAX5 ONECUT3 EN2 ETV1 THAP1 HLF POU5F1B HOXB13 TBX15 FOXO4 NFIL3 MEF2B NFATC1 NFKB1 FOXC1 LMX1A NEUROD1 GLIS1 CREB3L1 PITX3 TEAD1 SRF MEIS2 SMAD3 OLIG3 HESX1 NFIC ZNF24 TBX2 CEBPE EGR3 ZBTB18 BARX1 SIX2 SP1 GMEB2 CEBPD KLF5 EGR4 RORC EN1 OTX2 MEF2A SHOX FLI1 MAFG CUX1 ZBTB7B E2F7 GLIS2 FOXD2 HINFP RORB DBP USF2 MEF2D RORA GSC ZSCAN4 E2F2 ONECUT1 LHX2 HOXC12 NFATC3 IRF7 ELF4 SCRT2 MLX POU4F2 MGA SNAI2 SOX9 POU2F1 SRY PAX3 ZBTB7A MSC ZNF143 PROP1 YY2 TBX20 MNT IRF8 FOXP2 HMBOX1 GRHL1 CREB3 SP4 HEY2 GRHL2 PAX9 E2F3 POU3F4 RUNX1 FOXP1 NOTO TEAD3 TBX19 PROX1 STAT1 ATF7 FOXB1 PBX1 TFCP2 CREB1 CEBPA POU5F1 SOX13 POU3F3 ESRRB HOXA10 UNCX ELK1 KLF13 SOX15 FOXP3 SPI1 GSX2 HOXA5 HOXD13 ESR2 MAFF MSX2 RELB MYCN POU2F2 TCF7L1 RAX TFAP2C HOXC13 IRF3 NFIA YY1 ELF3 NFYA TCF7L2 IRF2 VAX1 PAX1 SIX1 FOXD1 CTCFL CUX2 ETS1 NKX6-2 ETV4 SP3 REST E2F4 OLIG2 GATA2 NR4A1 ELK3 POU4F1 GLIS3 RARA ERG USF1 KLF9 NR3C1 PAX4 SPDEF ZBTB7C GATA5 PDX1 BCL6B EGR1 GATA6 RFX3 TP63 NEUROG2 JUN HIF1A NKX3-2 FEV MITF IRF9 NR2F2 NR1H4 CDX1 KLF16 E2F8 NKX2-3 FOXK2 LBX2 CENPB ELF5 TEF HSF2 EBF1 ZEB1 DLX6 TEAD4 HNF1A NKX2-8 SP2 ETV2 MNX1 ZBED1 HOXD12 ZIC1 TCF4 GSX1 RELA EVX1 ZNF740 TP53 HNF1B GCM2 CDX2 TGIF2 ZNF384 EMX1 PKNOX2 GATA3 MYB FIGLA PBX3 NRL NR2C2 MEF2C FOXG1 PRRX1 ZNF410 ZIC4 FOXO3 TBP EMX2 E2F1 POU6F2 RFX4 HOXA13 BSX ZNF263 FOXK1 MAFK HIC2 TWIST1 TBX4 TFDP1 ID4 LMX1B LEF1 E2F6 MEIS3 ETV5 VENTX FOXC2 RFX2 FOXF2 TBXT FOSL2 NR4A2 MEOX2 NFE2 HOXC11 ONECUT2 ERF MYF6 TFAP2B BHLHE40 LIN54 BHLHE22 SPIB BARHL2 HOXD11 NFKB2 GSC2 FOXA1 RREB1 NHLH1 HOXC10 LHX9 SREBF2 LBX1 ISX MYBL1 SOX8 TFEB DUX4 RAX2 NFYB POU4F3 SOX4 LHX6 FOXO6 JUNB IRF5 RXRG JDP2 MYC VSX2 ZIC3 ESX1 OTX1 PPARG CEBPB NFIX MLXIPL ELF1 HOXB3 RBPJ GBX2 POU1F1 HES7 TBX1 ASCL1 ZBTB33 PHOX2A HNF4G RFX5 VAX2 MXI1 TBR1 MIXL1 NRF1 RXRB
